Paper: PMC4766474
Source: Rummagene, which extracts columns of genes from supplementary tables. Genes are given as human symbols even where the study used another organism, and not in the table's order.

Column: srep21872-s5.xls-Supplementary_Table_S4-Gene_Name
Caption: Supplementary Table S4
Genes (16): AKR1B1, AKR1C1, CAT, CBR1, GSK3B, GSTM1, HMOX1, KEAP1, MAPK10, MAPK14, ME1, NQO1, PIK3CG, PRKCA, PTGR1, TXNRD1

Column: srep21872-s6.xls-Supplementary_Table_S5-Unnamed_2
Caption: Supplementary Table S5
Genes (9): AKR1B1, AKR1C1, CAT, CBR1, GSTM1, HMOX1, KEAP1, NQO1, PTGR1
